Paper: PMC11312108
Gene lists read by software from the paper's tables and supplementary files (Rummagene). Names were converted to human gene symbols, whatever the organism studied; row order is not kept.

Column: cancers-16-02677.nxml-Table_2-Protein_Name
Genes (32): ACTL6A, ANP32E, APP, ATF2, ATF3, ATM, ATXN1, EP400, FAM135B, FOXP3, HDAC1, HDAC7, HDAC9, ING3, JAZF1, KAT8, KLF4, MBTD1, MORF4L1, MORF4L2, MYC, RNF8, SIRT1, SOX9, STAT3, TP53, TRIM29, TRRAP, UHRF1, UHRF2, USP7, VPS72

Column: cancers-16-02677.nxml-Table_4-Cancer_Cells_Lines_Model_Used
Genes (31): ANP32E, AR, ATF2, ATF3, ATM, DMAP1, EP400, EPC2, FAM135B, HDAC1, HDAC3, HDAC7, ING3, ING5, JAZF1, MDM2, MRGBP, MYC, NR1I2, PRKDC, RNF8, RUVBL1, RUVBL2, SIRT1, SOX9, STAT3, TRIM29, TRIM68, UHRF1, UHRF2, USP7

Column: cancers-16-02677.nxml-Table_4-Interacting_Protein
Genes (10): APP, ATM, ING3, JADE1, KLF4, MBTD1, MEAF6, TP53, TRRAP, UHRF1
